Gene lists read by software from the paper's tables and supplementary files (Rummagene). Names were converted to human gene symbols, whatever the organism studied; row order is not kept.

Genes (41): ADIRF ANKRD37 ANOS1 CAVIN3 CCL20 CD36 CDC42BPA CDO1 CENPW CSF2 CSF3 CSKMT DKK1 DNAAF1 ELOB ESRRG HILPDA HPSE2 IL17A IL1B IL23A IL4I1 IL6 LY6K LYPD3 NDUFA13 NDUFA3 NDUFA6 NFKBIZ PNMA5 PPP1R17 PPP1R27 PTGES ST6GALNAC5 STARD10 TEX15 TNF TNFAIP6 TNFRSF9 TRPC6 YJEFN3
Column: 12094_2021_Article_2621.nxml--Gene
Caption: of which 151 were higher in the low-response groups (Online Resource Table S8). Finally, **4**  Commonly upregulated genes in all 3 low-response groupsFDRADIRFANKRD37ANOS1BCYRN1CAVIN3CCL20CDC42BPACDO1CENPWCSF2CSF3CSKMTDKK1DNAAF1ELOBESRRGHILPDAHPSE2HSD11B1-AS1IL23AIL4I1IL6IL6R-AS1LY6KLYPD3NDUFA13NDUFA3NDUFA6PNMA5PPP1R17PPP1R27PTGESSNHG25ST6GALNAC5STARD10TEX15TNFAIP6TNFRSF9TRPC6VTRNA1-3YJEFN3ZNF687-AS1Top upstream regulatorsUpstream regulatorCD36IL1BIL17ANFKBIZTNF

Genes (270): ABCB11 ADAM23 ADARB2 ADIRF ADRA2C AKR1C1 AMMECR1 AMPH ANKRD37 ANOS1 AQP10 AQP9 ARL6IP5 ASB2 ATP6V1F B3GALT1 B4GALNT4 BASP1 BATF BCL11B BHLHE22 BLOC1S1 BNIP3 C19orf84 C1orf141 C22orf42 C2CD4A C2CD4B C4BPA CAMK1 CAMK2D CAMSAP3 CAVIN3 CBX2 CCL20 CCL22 CCR7 CD34 CD70 CD80 CDC42BPA CDC42EP5 CDO1 CENPW CFAP210 CHCHD10 CIAO3 CIMAP1C CLCN4 CLDND2 CLEC17A CLEC4G CNIH4 CNTNAP3 COX17 COX4I1 COX6B1 COX8A COXFA4L3 CPD CSF2 CSF3 CSKMT CSTB CTSL CXCL2 CYB5R2 DDIT4 DEPTOR DKK1 DNAAF1 DTNA EDN1 EFNA5 EGFL7 EHD1 ELOB ENTREP2 EPHB6 EPSTI1 ESRRG F3 FAM107B FAM177B FAM219B FEZ1 FLT1 FREM1 FTO FXYD2 FXYD6-FXYD2 GCHFR GFPT2 GNG7 GPA33 GPC4 GPR18 GSTP1 HAMP HEPACAM2 HILPDA HIPK2 HMGA2 HNF4A HOOK1 HPD HPSE2 HRC IFI27 IFI6 IFNGR2 IFNLR1 IGLL5 IGSF1 IL12B IL1RN IL21R IL23A IL31RA IL4I1 IL6 INAVA INSIG1 IRAK2 ITGB4 JUP KBTBD8 KCNK1 KCNN2 KCNT2 KLK1 KLRC2 KRT23 LCA5 LGALS1 LIN28B LIN7A LPL LRP2 LVRN LY6K LYPD3 MAP1LC3A MARCHF9 MPIG6B MRPL14 MSX1 MSX2 MT1G MYEOV MYH10 MYO16 MYOZ3 NAV3 NDUFA13 NDUFA3 NDUFA6 NEK10 NICOL1 NINJ1 NIPBL NKAIN2 NPAS3 NPAT NUP62CL OLFM3 ORM1 OSBPL6 OTUB2 PAPPA PDE10A PDLIM5 PHPT1 PI15 PI3 PKNOX2 PLAG1 PLAUR PLOD2 PNLDC1 PNMA5 PPFIBP2 PPP1R17 PPP1R27 PRDM10 PRKAR2B PRL PRR15 PRR16 PRR32 PRX PTCD1 PTGER3 PTGES RASIP1 RD3 RELN RGS6 RHAG RNF182 ROBO4 ROMO1 RUBCNL RUNX3 S100A6 SASH1 SATB2 SBSPON SDF2L1 SEMA3C SERF2 SERPINB10 SERPINB2 SGPP2 SGTB SLAMF7 SLC12A8 SLC13A3 SLC25A29 SLC35A2 SLC36A4 SLC38A4 SLC9A2 SMAD3 SMCO4 SMIM24 SOX5 SPTA1 ST6GALNAC1 ST6GALNAC5 STARD10 STC1 STXBP2 STYXL2 SYNGR4 TCF23 TCP11L1 TEK TET2 TEX15 TFPI2 TKTL1 TMEM258 TMTC1 TNFAIP6 TNFRSF19 TNFRSF9 TNFSF15 TOX2 TP53INP2 TP63 TPO TPSAB1 TRAF1 TRHDE TRIP10 TRPC6 TRPM8 TSLP TSPAN12 UGT8 UPK3A USP44 VAT1L VIT VPS37C WIPF3 XIRP2 YJEFN3 ZC3H12D
Column: 12094_2021_2621_MOESM2_ESM.xls-S4-Supplemental_Table_S4_Differentially_expressed_genes_between_cases_with_G-CSF-induced_pY-STAT3_DMFI_1_5_STAT3_Low_v_DMFI_1_5_STAT3_High
Caption: Supplementary file2 (XLS 256 KB)

Genes (269): ABCB11 ADAM23 ADARB2 ADIRF ADRA2C AKR1C1 AMMECR1 AMPH ANKRD37 ANOS1 AQP10 AQP9 ARL6IP5 ASB2 ATP6V1F B3GALT1 B4GALNT4 BASP1 BATF BCL11B BHLHE22 BLOC1S1 BNIP3 C19orf84 C1orf141 C22orf42 C2CD4A C2CD4B C4BPA CAMK1 CAMK2D CAMSAP3 CAVIN3 CBX2 CCL20 CCL22 CCR7 CD34 CD70 CD80 CDC42BPA CDC42EP5 CDO1 CENPW CFAP210 CHCHD10 CIAO3 CIMAP1C CLCN4 CLDND2 CLEC17A CLEC4G CNIH4 CNTNAP3 COX17 COX4I1 COX6B1 COX8A COXFA4L3 CPD CSF2 CSF3 CSKMT CSTB CTSL CXCL2 CYB5R2 DDIT4 DEPTOR DKK1 DNAAF1 DTNA EDN1 EFNA5 EGFL7 EHD1 ELOB ENTREP2 EPHB6 EPSTI1 ESRRG F3 FAM107B FAM177B FAM219B FEZ1 FLT1 FREM1 FTO FXYD2 FXYD6-FXYD2 GCHFR GFPT2 GNG7 GPA33 GPC4 GPR18 GSTP1 HAMP HEPACAM2 HILPDA HIPK2 HMGA2 HNF4A HOOK1 HPD HPSE2 HRC IFI27 IFI6 IFNGR2 IFNLR1 IGLL5 IGSF1 IL12B IL1RN IL21R IL23A IL31RA IL4I1 IL6 INAVA INSIG1 IRAK2 ITGB4 JUP KBTBD8 KCNK1 KCNN2 KCNT2 KLK1 KLRC2 KRT23 LCA5 LGALS1 LIN28B LIN7A LPL LRP2 LVRN LY6K LYPD3 MAP1LC3A MPIG6B MRPL14 MSX1 MSX2 MT1G MYEOV MYH10 MYO16 MYOZ3 NAV3 NDUFA13 NDUFA3 NDUFA6 NEK10 NICOL1 NINJ1 NIPBL NKAIN2 NPAS3 NPAT NUP62CL OLFM3 ORM1 OSBPL6 OTUB2 PAPPA PDE10A PDLIM5 PHPT1 PI15 PI3 PKNOX2 PLAG1 PLAUR PLOD2 PNLDC1 PNMA5 PPFIBP2 PPP1R17 PPP1R27 PRDM10 PRKAR2B PRL PRR15 PRR16 PRR32 PRX PTCD1 PTGER3 PTGES RASIP1 RD3 RELN RGS6 RHAG RNF182 ROBO4 ROMO1 RUBCNL RUNX3 S100A6 SASH1 SATB2 SBSPON SDF2L1 SEMA3C SERF2 SERPINB10 SERPINB2 SGPP2 SGTB SLAMF7 SLC12A8 SLC13A3 SLC25A29 SLC35A2 SLC36A4 SLC38A4 SLC9A2 SMAD3 SMCO4 SMIM24 SOD2 SOX5 SPTA1 ST6GALNAC1 ST6GALNAC5 STARD10 STC1 STXBP2 SYNGR4 TCF23 TCP11L1 TEK TET2 TEX15 TFPI2 TKTL1 TMEM258 TMTC1 TNFAIP6 TNFRSF19 TNFRSF9 TNFSF15 TOX2 TP53INP2 TP63 TPO TPSAB1 TRAF1 TRHDE TRIP10 TRPC6 TRPM8 TSLP TSPAN12 UGT8 UPK3A USP44 VAT1L VIT VPS37C WIPF3 XIRP2 YJEFN3 ZC3H12D
Column: 12094_2021_2621_MOESM2_ESM.xls-S4-Unnamed_1
Caption: Supplementary file2 (XLS 256 KB)

Genes (260): AASS ACE2 ADIRF ADRA2A AKAP19 AMPH ANGPT2 ANKRD37 ANOS1 ARID5B AS3MT ASPG ASS1 B3GALT1 B3GAT2 BHLHE22 BICC1 BMP2K BTNL3 C11orf96 C19orf33 C1orf226 C22orf42 C6orf141 CACNB2 CADPS2 CALD1 CAPSL CAVIN3 CCDC68 CCL20 CCL22 CCR7 CD2 CD3D CD3G CD80 CDC42BPA CDH13 CDH6 CDO1 CENPW CFAP161 CFAP210 CFAP58 CHI3L2 CIMAP1C CMA1 CMTM5 CNRIP1 COL6A5 COL6A6 COQ8A COXFA4L3 CPZ CRHBP CRISP2 CSF2 CSF3 CSKMT CTHRC1 CTR9 CXXC4 DAG1 DDIT4 DENND2C DIPK1A DKK1 DLX1 DLX2 DLX3 DNAAF1 DNAH2 DNM3 DOK5 DOK6 EDN1 EEF1D ELOB EML6 ENO2 ENTREP2 ERLIN1 ESRRG ETV4 FAM177B FEZ1 FGD5 FJX1 FKBP10 FOXF1 FRAS1 FREM1 FZD8 GABBR1 GABRB2 GABRE GADD45A GCHFR GJA4 GLIS2 GP1BB GPC6 GPR37 GPR78 GREB1 GRIN2C HCN4 HEPACAM2 HES1 HILPDA HMGA2 HPSE2 HRK ID3 IGF2BP1 IGSF11 IL1A IL1B IL23A IL4I1 IL6 IL9R ITGA2B JAKMIP2 KCNK9 KCNMA1 KCNT2 LAT LCA5 LGALS1 LIN28B LIPH LMOD3 LMX1B LOC730098 LPIN3 LTB LY6K LYPD3 MAFF MAGI1 MGAT5B MID1 MPIG6B MSX1 MYO3B NCKAP1 NDUFA13 NDUFA3 NDUFA6 NECTIN3 NEO1 NKAIN2 NKAIN3 NLGN1 NNAT NR1I2 NR4A3 NUP62CL NYAP2 OLFM3 OSBPL6 OVOL1 PAPPA PBX1 PCDH10 PCDHB8 PDE10A PDE3A PDE5A PDGFA PDLIM5 PENK PHLDB1 PI3 PIK3R3 PLAG1 PLCB4 PLCE1 PLOD2 PLXNB3 PNMA5 PPM1N PPP1R17 PPP1R27 PRICKLE2 PROS1 PRRT2 PRTG PTGES PTPRB PXDNL RAI2 RANBP3L RASIP1 RBPMS2 RCOR2 RGS16 RHAG RNF182 RNF208 ROBO2 RRN3 RYR3 SAMD14 SARNP SBSPON SEMA3C SEPTIN5 SERPINB2 SERPINI1 SIX3 SLC19A1 SLC35D3 SLC38A4 SLC44A3 SLC9A2 SLC9A9 SLITRK5 SMIM2 SOX11 SP7 SPINK4 SPOCK1 SPX ST6GAL2 ST6GALNAC3 ST6GALNAC5 STAC STARD10 TAC4 TBX2 TDRD9 TEAD2 TEX15 TFPI2 THAP2 TIMP3 TMC5 TMEM132A TMEM98 TNF TNFAIP6 TNFRSF9 TPM1 TRPC1 TRPC4 TRPC6 TRPM8 TSPAN11 TSPAN6 TTLL8 TUBAL3 UBE2QL1 UQCRHL WDFY4 YJEFN3 ZCCHC10 ZFHX4
Column: 12094_2021_2621_MOESM2_ESM.xls-S5-Supplemental_Table_S5_Differentially_expressed_genes_between_cases_with_CM-induced_pY-STAT3_DMFI_1_76_STAT3_Low_v_DMFI_1_76_STAT3_High
Caption: Supplementary file2 (XLS 256 KB)

Genes (261): AASS ACE2 ADIRF ADRA2A AKAP19 AMPH ANGPT2 ANKRD37 ANOS1 ARID5B AS3MT ASPG ASS1 B3GALT1 B3GAT2 BHLHE22 BICC1 BMP2K BTNL3 C11orf96 C19orf33 C1orf226 C22orf42 C6orf141 CACNB2 CADPS2 CALD1 CAPSL CAVIN3 CCDC68 CCL20 CCL22 CCR7 CD2 CD3D CD3G CD80 CDC42BPA CDH13 CDH6 CDO1 CENPW CFAP161 CFAP210 CFAP58 CHI3L2 CIMAP1C CMA1 CMTM5 CNRIP1 COL6A5 COL6A6 COQ8A COXFA4L3 CPZ CRHBP CRISP2 CSF2 CSF3 CSKMT CTHRC1 CTR9 CXXC4 DAG1 DDIT4 DENND2C DIPK1A DKK1 DLX1 DLX2 DLX3 DNAAF1 DNAH2 DNM3 DOK5 DOK6 EDN1 EEF1D ELOB EML6 ENO2 ENTREP2 ERLIN1 ESRRG ETV4 FAM177B FEZ1 FGD5 FJX1 FKBP10 FOXF1 FRAS1 FREM1 FZD8 GABBR1 GABRB2 GABRE GADD45A GCHFR GJA4 GLIS2 GP1BB GPC6 GPR37 GPR78 GREB1 GRIN2C HCN4 HEPACAM2 HES1 HILPDA HMGA2 HPSE2 HRK ID3 IGF2BP1 IGSF11 IL1A IL1B IL23A IL4I1 IL6 IL9R ITGA2B JAKMIP2 KCNK9 KCNMA1 KCNT2 LAT LCA5 LGALS1 LIN28B LIPH LMOD3 LMX1B LOC730098 LPIN3 LTB LY6K LYPD3 MAFF MAGI1 MGAT5B MID1 MPIG6B MSX1 MYO3B NCKAP1 NDUFA13 NDUFA3 NDUFA6 NECTIN3 NEO1 NKAIN2 NKAIN3 NLGN1 NNAT NR1I2 NR4A3 NUP62CL NYAP2 OLFM3 OSBPL6 OVOL1 PAPPA PBX1 PCDH10 PCDH20 PCDHB8 PDE10A PDE3A PDE5A PDGFA PDLIM5 PENK PHLDB1 PI3 PIK3R3 PLAG1 PLCB4 PLCE1 PLOD2 PLXNB3 PNMA5 PPM1N PPP1R17 PPP1R27 PRICKLE2 PROS1 PRRT2 PRTG PTGES PTPRB PXDNL RAI2 RANBP3L RASIP1 RBPMS2 RCOR2 RGS16 RHAG RNF182 RNF208 ROBO2 RRN3 RYR3 SAMD14 SARNP SBSPON SEMA3C SERPINB2 SERPINI1 SIX3 SLC19A1 SLC35D3 SLC38A4 SLC44A3 SLC9A2 SLC9A9 SLITRK5 SMIM2 SOD2 SOX11 SP7 SPINK4 SPOCK1 SPX ST6GAL2 ST6GALNAC3 ST6GALNAC5 STAC STARD10 TAC4 TBX2 TDRD9 TEAD2 TEX15 TFPI2 THAP2 TIMP3 TMC5 TMEM132A TMEM98 TNF TNFAIP6 TNFRSF9 TPM1 TRPC1 TRPC4 TRPC6 TRPM8 TSPAN11 TSPAN6 TTLL8 TUBAL3 UBE2QL1 UQCRHL WDFY4 YJEFN3 ZCCHC10 ZFHX4
Column: 12094_2021_2621_MOESM2_ESM.xls-S5-Unnamed_1
Caption: Supplementary file2 (XLS 256 KB)

Genes (214): AASS ACE2 ADIRF AKAP19 AKR1C1 ALPK3 ANGPT2 ANKRD37 ANKRD65 ANO1 ANOS1 ARHGEF10 AS3MT ASPG B3GAT2 BCL9L BICC1 BMP2K BMP4 BTNL3 C12orf57 C19orf33 C6orf141 CACNB2 CADPS2 CALD1 CAPSL CAVIN3 CCL20 CD3D CD3G CDC42BPA CDH13 CDO1 CENPW CHI3L2 CLDN10 CNRIP1 COL6A5 COL6A6 CPZ CSF2 CSF3 CSKMT CXXC4 CYB5R2 CYP3A5 DENND2C DGKZ DKK1 DLX1 DLX2 DLX3 DNAAF1 DNAH2 DNM3 DOK5 DOK6 EEF1D EFEMP2 EFNB3 ELOB ENO2 EPHA3 ESPNL ESRRG FAM3B FGF2 FJX1 FKBP10 FOXF1 FRAS1 GABRB2 GABRE GDF15 GJA4 GLIS2 GP1BB GP6 GPR37 GPR78 GREB1 GRID1 GSTM3 H4C11 H4C3 HCN4 HILPDA HPSE2 HRK HYKK IGF2BP1 IL1A IL23A IL4I1 IL6 IL9R ITGA2B ITPKB KBTBD12 KCNK9 KCNMA1 LAT LMOD3 LMX1B LPIN3 LSM7 LY6K LYPD3 MAFF MAGEB2 MAMDC4 MGAT5B MID1 MMP16 MPZL2 MYCT1 MYO3B NCKAP1 NDST1 NDUFA13 NDUFA3 NDUFA6 NECTIN3 NEK10 NEO1 NKAIN3 NNAT NR4A3 NUDT14 PBX1 PCDH10 PCSK1N PDE3A PDE5A PIGR PIK3R3 PINLYP PKIG PLCE1 PNMA5 PPP1R17 PPP1R27 PRICKLE2 PROS1 PRRT2 PTCD1 PTGES PTPRB PXDNL RAI2 RANBP3L RASEF RBPMS2 RCOR2 RGS16 RNF208 ROBO2 RPL23A RPS15 RPS27 RYR3 SAMD14 SARNP SCIN SEMA3G SEMA6C SEPTIN5 SERPINI1 SLC24A5 SLC25A4 SLC35D3 SLC44A3 SLC9A9 SMIM2 SNRPD2 SOX11 SP7 SPMIP6 SPX ST6GALNAC5 STAC STARD10 SULT1E1 SYK TAC3 TAC4 TBX2 TDRD9 TEAD2 TEX15 THAP11 TIMP3 TMC1 TMC5 TMEM132A TMEM150C TMEM258 TMSB15A TNFAIP6 TNFRSF9 TPM1 TRAK1 TRPC1 TRPC6 TSPAN11 WWP2 XKR8 YJEFN3 ZBED1 ZCCHC10 ZFAND2B ZFHX4 ZNF592
Column: 12094_2021_2621_MOESM2_ESM.xls-S6-Supplemental_Table_S6_Differentially_expressed_genes_between_cases_with_CM-induced_pY-STAT5_DMFI_1_18_STAT5_Low_v_DMFI_1_19_-_2_25_STAT5_Mid
Caption: Supplementary file2 (XLS 256 KB)

Genes (214): AASS ACE2 ADIRF AKAP19 AKR1C1 ALPK3 ANGPT2 ANKRD37 ANKRD65 ANO1 ANOS1 ARHGEF10 AS3MT ASPG B3GAT2 BCL9L BICC1 BMP2K BMP4 BTNL3 C12orf57 C19orf33 C6orf141 CACNB2 CADPS2 CALD1 CAPSL CAVIN3 CCL20 CD3D CD3G CDC42BPA CDH13 CDO1 CENPW CHI3L2 CLDN10 CNRIP1 COL6A5 COL6A6 CPZ CSF2 CSF3 CSKMT CXXC4 CYB5R2 CYP3A5 DENND2C DGKZ DKK1 DLX1 DLX2 DLX3 DNAAF1 DNAH2 DNM3 DOK5 DOK6 EEF1D EFEMP2 EFNB3 ELOB ENO2 EPHA3 ESPNL ESRRG FAM3B FGF2 FJX1 FKBP10 FOXF1 FRAS1 GABRB2 GABRE GDF15 GJA4 GLIS2 GP1BB GP6 GPR37 GPR78 GREB1 GRID1 GSTM3 H4C11 H4C3 HCN4 HILPDA HPSE2 HRK HYKK IGF2BP1 IL1A IL23A IL4I1 IL6 IL9R ITGA2B ITPKB KBTBD12 KCNK9 KCNMA1 LAT LMOD3 LMX1B LPIN3 LSM7 LY6K LYPD3 MAFF MAGEB2 MAMDC4 MGAT5B MID1 MMP16 MPZL2 MYCT1 MYO3B NCKAP1 NDST1 NDUFA13 NDUFA3 NDUFA6 NECTIN3 NEK10 NEO1 NKAIN3 NNAT NR4A3 NUDT14 PBX1 PCDH10 PCDH20 PCSK1N PDE3A PDE5A PIGR PIK3R3 PINLYP PKIG PLCE1 PNMA5 PPP1R17 PPP1R27 PRICKLE2 PROS1 PRRT2 PTCD1 PTGES PTPRB PXDNL RAI2 RANBP3L RASEF RBPMS2 RCOR2 RGS16 RNF208 ROBO2 RPL23A RPS15 RPS27 RYR3 SAMD14 SARNP SCIN SEMA3G SEMA6C SERPINI1 SLC24A5 SLC25A4 SLC35D3 SLC44A3 SLC9A9 SMIM2 SNRPD2 SOX11 SP7 SPMIP6 SPX ST6GALNAC5 STAC STARD10 SULT1E1 SYK TAC3 TAC4 TBX2 TDRD9 TEAD2 TEX15 THAP11 TIMP3 TMC1 TMC5 TMEM132A TMEM150C TMEM258 TMSB15A TNFAIP6 TNFRSF9 TPM1 TRAK1 TRPC1 TRPC6 TSPAN11 WWP2 XKR8 YJEFN3 ZBED1 ZCCHC10 ZFAND2B ZFHX4 ZNF592
Column: 12094_2021_2621_MOESM2_ESM.xls-S6-Unnamed_1
Caption: Supplementary file2 (XLS 256 KB)

Genes (79): ADIRF AMPH ANKRD37 ANOS1 B3GALT1 BHLHE22 CAVIN3 CCL20 CCL22 CCR7 CD80 CDC42BPA CDO1 CENPW CFAP210 CIMAP1C CSF2 CSF3 CSKMT DDIT4 DKK1 DNAAF1 EDN1 ELOB ESRRG FAM177B FEZ1 FREM1 GCHFR HEPACAM2 HILPDA HMGA2 HPSE2 IL23A IL4I1 IL6 KCNT2 LCA5 LGALS1 LIN28B LY6K LYPD3 MPIG6B MSX1 NDUFA13 NDUFA3 NDUFA6 NKAIN2 NUP62CL OLFM3 OSBPL6 PAPPA PDE10A PDLIM5 PI3 PLAG1 PLOD2 PNMA5 PPP1R17 PPP1R27 PTGES RASIP1 RHAG RNF182 SBSPON SEMA3C SERPINB2 SLC38A4 SLC9A2 SOD2 ST6GALNAC5 STARD10 TEX15 TFPI2 TNFAIP6 TNFRSF9 TRPC6 TRPM8 YJEFN3
Column: 12094_2021_2621_MOESM2_ESM.xls-S7-Supplemental_Table_S7_Genes_that_are_commonly_upregulated_in_both_pY-STAT3_Low_groups_v_pY-STAT3_High_groups
Caption: Supplementary file2 (XLS 256 KB)

Genes (143): AASS ACE2 ADIRF ANGPT2 ANKRD37 ANOS1 AS3MT ASPG B3GAT2 BICC1 BMP2K BTNL3 CACNB2 CADPS2 CALD1 CAPSL CAVIN3 CCL20 CD3D CD3G CDC42BPA CDH13 CDO1 CENPW CHI3L2 CNRIP1 COL6A5 COL6A6 CPZ CSF2 CSF3 CSKMT CXXC4 DENND2C DKK1 DLX1 DLX2 DLX3 DNAAF1 DNAH2 DNM3 DOK5 DOK6 EEF1D ELOB ENO2 ESRRG FRAS1 GABRB2 GABRE GJA4 GLIS2 GP1BB GPR37 GPR78 GREB1 HCN4 HILPDA HPSE2 HRK IGF2BP1 IL1A IL23A IL4I1 IL6 IL9R ITGA2B KCNK9 KCNMA1 LAT LMOD3 LMX1B LPIN3 LY6K LYPD3 MAFF MGAT5B MID1 MYO3B NCKAP1 NDUFA13 NDUFA3 NDUFA6 NECTIN3 NEO1 NKAIN3 NNAT NR4A3 PBX1 PCDH10 PCDH20 PDE3A PDE5A PIK3R3 PLCE1 PNMA5 PPP1R17 PPP1R27 PRICKLE2 PROS1 PRRT2 PTGES PTPRB PXDNL RAI2 RANBP3L RBPMS2 RCOR2 RGS16 RNF208 ROBO2 RYR3 SAMD14 SARNP SEPTIN5 SERPINI1 SLC35D3 SLC44A3 SLC9A9 SMIM2 SOX11 SP7 SPX ST6GALNAC5 STAC STARD10 TAC4 TBX2 TDRD9 TEAD2 TEX15 TIMP3 TMC5 TMEM132A TNFAIP6 TNFRSF9 TPM1 TRPC1 TRPC6 TSPAN11 YJEFN3 ZCCHC10 ZFHX4
Column: 12094_2021_2621_MOESM2_ESM.xls-S8-Supplemental_Table_S8_Genes_that_are_commonly_upregulated_in_both_CM-stimulated_Low_groups_v_Mid_High_groups
Caption: Supplementary file2 (XLS 256 KB)

Paper: PMC8390401
